Paper: PMC7105612
Gene lists read by software from the paper's tables and supplementary files (Rummagene). Names were converted to human gene symbols, whatever the organism studied; row order is not kept.

Column: fimmu-11-00458.nxml--Unnamed_0
Caption: in the regulation of cell proliferation and differentiation and cytokine secretion (Figure 3 and **Table 1**)  Overview of B7 family membersB7-1B7-2B7-H1B7-DCB7-H2B7-H3B7-H4B7-H5BTLN2B7-H6B7-H7
Genes (8): NCR3LG1, CD80, CD86, PDCD1LG2, HHLA2, CD276, ICOSLG, VTCN1
